Source: Rummagene, which extracts columns of genes from supplementary tables. Genes are given as human symbols even where the study used another organism, and not in the table's order.

Genes (5): BGLAP, GAPDH, PTH1R, RUNX2, VEGFA
Column: 12891_2020_Article_3138.nxml--Genes
Caption: The peri-femoral tissue was removed, approximately **1**  Primers used for RT-PCRβ-cateninRUNX2PTH1RGAPDHOCNVEGF

Paper: PMC7031971
